Paper: PMC1681499
Gene lists read by software from the paper's tables and supplementary files (Rummagene). Names were converted to human gene symbols, whatever the organism studied; row order is not kept.

Column: msb4100067.nxml--Gene_name
Caption: the optimal model, there are 10 predicted HNF-1 targets out of 1000 genes analyzed (**Table IV**)  Target genes of HNF-1 in liverALBFGBAFPCYP2E1GCFGAGARSAPOHTXNIPRPL34
Genes (9): AFP, ALB, APOH, CYP2E1, FGA, FGB, GC, RPL34, TXNIP

Column: msb4100067-s5.xls-a1-Supplementary_Fig_2_Expression_levels_of_target_genes_of_pair_P2_The_expression_log_ratios_log2_Eg_EgC
Caption: Supplementary Figure 2
Genes (53): APOE, ATP5F1E, ATP5MG, BPIFB1, CAPN2, CCL21, CEL, CLPS, COX7C, COX8A, CYP11B1, DEFA1, EEF1A2, F12, FCN1, GATM, GLRX5, GNLY, GPX4, GSTO1, GYPC, HLA-B, HLA-C, HNRNPA1, HSD3B1, IL7R, KLRD1, LMO2, LRRFIP1, LYN, MMP1, MSMB, NNMT, PLA2G1B, PLAC8, PRSS3, PSG3, PSG9, REG1B, RPL34, RPLP1, S100A12, SCGB1A1, SELENOP, SERPIND1, SH3BGRL3, SPINK1, TCL1A, TFRC, UQCR10, VTN, WDR1, ZFAND5
